Gene lists read by software from the paper's tables and supplementary files (Rummagene). Names were converted to human gene symbols, whatever the organism studied; row order is not kept.

Genes (5): CDKN2A, IDH2, PIK3CA, PTEN, TET2
Column: v1.xml--Well-characterized_cancer_genes_in_region

Paper: PMC4146751
